Source: Rummagene, which extracts columns of genes from supplementary tables. Genes are given as human symbols even where the study used another organism, and not in the table's order.

Genes (16): BBS9, C12orf57, C2, C3, C4A, C5, C6, C7, C9, CKLF, NUCLEOLIN, PLAC8, POLR3G, POLR3H, SUPT20H, TBL1XR1
Column: parasite-29-62-olm.xlsx-Cats-Code_ID
Caption: Special Issue - NexGard® Combo supplementary material

Paper: PMC9879157
